Gene lists read by software from the paper's tables and supplementary files (Rummagene). Names were converted to human gene symbols, whatever the organism studied; row order is not kept.

Genes (8): ALB DDIT3 EIF2AK3 HMBS PPP1R15A SERPINA1 TTR UBC
Column: HEP-74-2998-s001.pdf-16-Gene_Name

Genes (21): ADH1A ANO9 APCS ARHGAP40 BAAT CD248 CRABP1 CRP CRYAA CRYBA1 CYP3A7 DES DRC11 LRRC61 OAS3 PRSS3 SLC38A4 SLCO1B1 THY1 TSPYL5 TXNRD2
Column: HEP-74-2998-s001.pdf-18-Unnamed_0

Genes (22): ACAN ADH1A APCS BAAT CD248 CFHR2 CRABP1 CRP CYP3A7 DCN DES DRC11 LRRC61 MFAP4 OAS3 PCDH18 PON3 POSTN PRSS3 TSPYL5 TXNRD2 ZFP42
Column: HEP-74-2998-s001.pdf-18-Unnamed_2

Genes (22): ADH1A ANO9 APCS ARHGAP40 ASPG BAAT C9 CFHR1 CFHR2 CRP CYP2C8 CYP3A7 DES F9 KCNJ5 LOXL4 LRRC61 PRSS3 SLCO1B1 TSPYL5 TXNRD2 ZFP42
Column: HEP-74-2998-s001.pdf-18-Unnamed_4

Genes (38): ACVRL1 ADH6 ALDH4A1 ANTXR1 ARG1 ASPG ATP2B2 C4BPA C9 CFHR1 CFHR2 COL11A1 COL1A2 COL3A1 CSPG4 CYP19A1 CYP2C8 DCN DLK1 F11 F9 G6PC1 GALNT17 GPM6B HRG INHBE ITIH3 LOXL4 MX2 PDPN PKP3 PLAT POSTN PRG4 PTX3 RARRES2 SULF1 SVEP1
Column: HEP-74-2998-s001.pdf-19-KCNJ5

Genes (38): ACOT12 ADAMTS2 ALDH4A1 AMN ANTXR1 ARG1 ARHGAP40 BOC C9 CFHR1 COL3A1 CYP19A1 CYP2C8 CYP4A11 DLK1 F11 F9 G6PC1 ITIH3 KCNJ5 KLKB1 LOXL4 MMP9 MX2 NPTX1 PKP3 PLAT PRG4 PTX3 RARRES2 SCARA3 SCUBE3 SLC22A9 SLC38A4 SOD3 SVEP1 THY1 TRPV2
Column: HEP-74-2998-s001.pdf-19-ADH6

Genes (38): ACAN ACVRL1 ADAMTS2 ADH6 ALDH4A1 ALOX15B AMN APBB1IP ARC ARG1 ATP2B2 C11orf96 CYP19A1 DCN DLK1 G6PC1 HHEX HRG IGDCC3 INHBE ITIH3 KLKB1 MX2 NTS PKP3 PLAT POSTN PRG4 PTX3 RARRES2 SCARA3 SLC17A9 SLC22A9 SLC38A4 SOD3 SVEP1 TRIML2 UCP2
Column: HEP-74-2998-s001.pdf-19-AP000808_1

Genes (38): ALOX15B C1S CACNA1E CDO1 CFHR3 COL9A3 CPB2 CPXM1 DPPA4 EMILIN1 EPO GC GLYATL1 GSDMD HHEX ITIH1 KLKB1 KNG1 LIPC LRRC32 MMP2 MRC2 MXRA8 NTS OXTR PAH PALMD PCDHGA10 SCARA3 SLC17A2 SLC17A9 SLC22A9 SLC25A18 SNED1 SOD3 SPON2 TNFAIP2 TTPA
Column: HEP-74-2998-s001.pdf-20-AMN

Genes (38): AADAC ACSM2A ACSM2B AKR1B10 ALDH8A1 APOA5 APOH C1R C1S C4BPA C8A C8B CACNA1E CDO1 CPB2 EMILIN1 EPO F13B GC GLYATL1 HHEX HRG IAPP INHBE ITIH1 ITIH2 KNG1 LGALS1 LIPC LUM LYZ NTS PAH SERPINA6 SERPINI1 SLC17A2 TFR2 UGT2B4
Column: HEP-74-2998-s001.pdf-20-TTPA

Genes (37): ANTXR1 APOH C1S C4BPA C8A C8B CDO1 CFHR3 CGREF1 COL11A1 COL3A1 CPB2 F11 F13B GC GSDMD IGFBP1 ITIH1 ITIH2 KNG1 LGALS1 LIPC LUM MMP10 MMP2 MRC2 MT1H NR4A1 NR4A3 PAH PCDHGA10 SERPINA6 SLC17A2 TNFAIP2 TRIM4 TTPA UGT2B4
Column: HEP-74-2998-s001.pdf-20-GLYATL1

Genes (37): AADAC ACSM2A ACSM2B AKR1D1 ALDH8A1 AMBP APOA5 APOH C1R C3 C8A C8B CFH CSF3R CXCL12 CXCL17 CYP39A1 F13B FBN1 FBP1 GALNT5 GFRA1 ITIH2 LUM LYZ MCAM MT1H NIBAN1 NPW ORM2 S100A9 SERPINA6 SERPINI1 SLC22A7 SLC38A3 TRIM4 UGT2B4
Column: HEP-74-2998-s001.pdf-21-ACOT12

Genes (36): ACSL4 AFM AGR2 AKR1D1 APOA2 ATF5 C3 CFH CPN1 CROT F12 FBP1 GALNT5 GFRA1 GMPR IGFBP1 LRG1 MAT1A MMP10 NIBAN1 NNMT NT5E ORM1 ORM2 OTC S100A9 SDR16C5 SERPINA10 SERPINA11 SERPINC1 SERPING1 SLC22A7 SLC25A18 TFF2 TM4SF4 TRIM4
Column: HEP-74-2998-s001.pdf-21-AMBP

Genes (36): AADAC ACOT12 ACSM2B AGR2 AKR1B10 AKR1D1 ALDH8A1 AMBP BCL2A1 C1R CHAC1 CTH CXCL12 DDIT3 DNAJA4 DNAJB4 EPO F12 FBP1 FOSB GALNT5 GFRA1 HSPA6 LYZ MYH4 ORM2 OTC PCK1 PCSK9 PTGS2 S100A6 SPON2 TFF2 VASN ZNF165 ZNF331
Column: HEP-74-2998-s001.pdf-21-S100A9

Genes (36): ACAT1 ACSL4 ACSS2 ATF5 CCDC80 COL5A2 CROT F5 FGA HAO2 IGF2 IGFBP1 ITPR2 LBP LRG1 MAP1A MAT1A MATN2 MBNL3 MTSS2 MYH4 NDRG2 NT5E OLFML3 PCK1 PCSK9 PDGFRB PEG10 PNPLA3 PNPO SERPINA10 SERPINA11 SERPINC1 SERPING1 TFF2 TMT1A
Column: HEP-74-2998-s001.pdf-22-F12

Genes (38): ACAT1 ACSL1 AKR1C1 ANG ANGPTL3 AOX1 CBR4 COL5A2 CPM CSF3R CXCL17 DHODH ENPP2 F5 FABP1 FGA FGG FGL1 HADHB HAO2 HMGCS2 ITPR2 MBL2 MBNL3 MT1A MT1B MTSS2 MYLK NDRG2 NDUFAF1 OLFML3 PCK1 PEG10 SGK2 SLC38A3 STEAP1 TMT1A TTC39C
Column: HEP-74-2998-s001.pdf-22-LBP

Genes (36): ACAT1 ACSL4 AKR1C1 ANXA1 APOA5 ATF3 C3 CFH CKS2 COL1A1 CPN1 CSF3R CXCL17 ELOVL5 HBEGF HSPH1 ITPR2 KATNBL1 LIPG LRG1 MT1G NT5E ORM1 PMAIP1 PNPLA3 PNPO SELENOK SERPINA10 SERPINA11 SERPINC1 SERPING1 SERPINI1 SLC22A7 SLC25A18 TM4SF4 TOR4A
Column: HEP-74-2998-s001.pdf-22-AKR1C2

Genes (36): ACSL1 AFM AKR1C1 ALB AMOT ANG ANGPTL3 AOX1 APOA2 ATP11C C6 CLMN COL2A1 CYP8B1 DPYD DPYS ENPP2 FGB FGG FGL1 GPX3 HMGCS2 HPX IGSF1 LSS MBL2 MT1A NADK2 ORM1 P2RY6 PC PIK3AP1 PLG SCD TIMP1 VSIG1
Column: HEP-74-2998-s001.pdf-23-ITGA1

Genes (37): ACSS2 APOA4 APOB APOC1 APOC3 ATP11C CA2 CLDN2 CXXC5 CYB5A DPYD FGB GMDS GPC3 GPX3 HP HPX HSD17B4 IDI1 IGF2 ITGA1 LIPG LSS MPC1 MVD NADK2 PC PCCB PHYH PLG PNPLA3 PRXL2A S100P SCD TFF1 TIMP1 TM4SF5
Column: HEP-74-2998-s001.pdf-23-VSIG1

Genes (36): ACSL1 ACSS2 AFM AGTR1 ANG ANGPTL3 APOA2 APOC1 ATF5 BAG3 BTG2 CCL20 COL5A2 DNAJB9 ENPP2 F5 FGL1 GDF15 GPX3 HAO2 HERPUD1 HSPB8 LBP MAT1A MT1A MT1B MTSS2 MVD NNMT NOCT SLC38A3 SNAI2 TIMP1 TMT1A WEE1 ZFAND2A
Column: HEP-74-2998-s001.pdf-23-OLFML3

Genes (37): ACLY AHSG APOB APOC3 APOL1 C5 CD36 CP CPS1 DHCR7 EGLN3 ENPP1 FABP1 FADS1 FADS2 FASN FN1 GPC3 HMGCR HP IDI1 INHBB MAPK4 MAT2A MPC1 MT-ATP6 MT-CYB NR5A2 RAB31 RBP4 RRM2 SERPINA1 SIPA1L2 SLC10A1 SLCO4C1 TM4SF4 TMEM176B
Column: HEP-74-2998-s001.pdf-24-HSD17B4

Genes (35): AQP10 BASP1 CEBPD CYP2S1 EGLN3 FRAS1 FYN GALNT12 GRK3 HLA-B INHBB KLF10 LAMA5 MAT2A NBEAL2 NEDD9 NETO2 NFKBIA NR5A2 PLCD3 PROM1 RAB25 RESF1 SACK1F SEMA4B SEMA6A SGK1 SLC75A1 STK39 TET3 TGFB1 TNS1 TOP3A TSKU ZFP36
Column: HEP-74-2998-s001.pdf-24-GPRC5B

Genes (36): APOL1 CEP85 CPM CXCL5 DHCR7 DNAJB1 DPYS DUSP5 FABP1 FDFT1 FDPS FGA FGB FGG FTCD GPC3 HMGCR HMGCS1 HMGCS2 HPX HSPA5 IDI1 IGF2 ITGA1 LDLR LSS MAFF MAP1B MPC1 MTHFD2 PC PEG10 PLG RRAD RTN4RL2 UCHL1
Column: HEP-74-2998-s001.pdf-24-VSIG1

Genes (37): ACSL5 AQP10 CDK1 COL4A2 DAB1 DUOXA2 ELOVL7 EMP1 ENG F3 FAM151A FMO5 FZD4 GBP1 HLA-A HSPG2 IGSF9 IRF1 JAG2 LAMB3 LGALS2 LMO4 LRRC1 MALRD1 NUAK2 PDGFRA PITPNC1 PRR15 PTK2B RASD1 RGS2 SACK1F SGK1 SIGIRR SLC6A8 TRIM32 UBALD2
Column: HEP-74-2998-s001.pdf-25-CTBP2

Genes (38): ALDH1A3 CDC42EP3 CYFIP2 DCHS1 DPP7 DUSP4 EGFR FLRT3 GCNT3 GRB10 HIF3A HIVEP2 IRF1 LAMC1 LMO4 MAX MICAL3 MMP1 MXD1 MYO1A NFKBIZ PLAGL2 PRDM1 PRR15 PTK2B SASH1 SEC14L2 SEMA6D SLC26A2 SLC36A1 SLC37A1 SLC7A1 SLC7A5 SLC7A6 SOX9 TLCD3A TMEM200A VWCE
Column: HEP-74-2998-s001.pdf-25-TMEM132A

Genes (37): APOA4 APOC3 B3GNT3 C6 CLU CORO2A CP CSRP1 DGAT2 DPP7 DUOXA2 DUSP1 EGLN3 FADS1 FADS2 FAM174B FASN GPRC5B HP MTTP NETO2 NPPB PIEZO2 RGS16 SCD SIPA1L2 SLC1A1 SLC51A STARD4 STK39 TAGLN TGFB1 TMEM132A TNS1 TOP3A TRIM9 WNT5A
Column: HEP-74-2998-s001.pdf-25-INSIG1

Genes (36): AMOTL2 ARG2 B3GNT8 BMP8B CCND2 CPA2 DNASE1 DPP7 DPYSL3 DUSP4 GCNT3 GIPC2 GRAMD1B HEPH ID1 ITGA2 ITPKA LYPD1 MMP1 MTCL1 MYC NFKBIA NPNT OAT POLR1G PTAFR RARRES1 RASL11A RPP25 SLC15A1 SOAT2 SOCS2 SOX9 SPHK1 TFRC ZNF703
Column: HEP-74-2998-s001.pdf-26-UPP1

Genes (36): ABTB2 ARG2 ARHGAP45 BCOR C6orf132 CLDN7 CTSK DDR1 DUOXA2 FOSL2 GPC4 GSTA1 HSPG2 IGSF9 IRS1 ITGA2 ITPKA KCNK5 KIRREL1 LOX MALT1 MASP1 MYC MYO18B NCR3LG1 OAT OBSCN PDE9A PIK3C2B PIM1 PITPNC1 RASL11A SDK2 SELENOP SOAT2 ZNF703
Column: HEP-74-2998-s001.pdf-26-GOLGA8A

Genes (38): ADGRD1 C11orf86 CES2 CILK1 CTSV FAM43A GRAMD4 GRB10 HLA-A HSPG2 ID1 INHBB ITGA2 ITPR3 JAG2 LAMC1 LMO4 MAPK4 MTCL1 MYO1A PCSK5 PDE9A PIK3C2B PRR15 RIN2 SACK1F SDK2 SEC14L2 SEMA4B SEMA6D SGK1 SLC16A10 SOCS2 SPHK1 TET1 TRAM2 TRIM32 TYMP
Column: HEP-74-2998-s001.pdf-26-PLCD3

Genes (38): ALDH1A3 CABLES1 CDKN1C CKB CRYBG2 CTSK DUOX2 EDN1 FADS6 GSDMB GSTA1 HNF4G IHH IRS2 ISG20 KCNG1 KCNMB3 MAF METRNL MYO15B PDE9A PDGFA PIM1 PLAAT4 PLEKHG5 PMEPA1 PPP1R14A PRR15L SELENOP SHH SLC30A2 SLC37A2 SLC46A1 SLC7A7 SPOCK1 TIMP2 TMEM163 UGT2B17
Column: HEP-74-2998-s001.pdf-27-CLDN7

Genes (37): ABHD17C ADGRD1 B3GNT8 BMP8B CCN2 CEACAM19 CPA2 DAB1 DPYSL3 DYNC2H1 ENO2 ENTPD2 FADS6 FLNC GPSM1 INPP5F ITPR3 KCNJ13 MAPK4 METRNL MGAT3 MTCL1 NRGN PCSK5 PDGFA PPARGC1B PPP1R26 SHH SLC15A1 SLC25A29 SLC6A8 SLC7A7 SOCS2 TFRC TIFA UNC5B USP2
Column: HEP-74-2998-s001.pdf-27-SORL1

Genes (38): ALDH1A3 B3GNT8 CACNA1D CKB COL4A1 CPA2 DCHS1 DEPDC7 DPYSL3 FADS6 FAM151A GBP1 GIPC2 GPRC5A GPSM1 HNF4G LGALS3 METRNL MYO15B MYO18B OAT PAQR7 PITPNC1 PPARGC1B PTK2B RAI2 SELENOP SLC15A1 SLC17A4 SLC26A2 SLC37A1 SLC6A8 TIFA TMCC3 TMEM200A TNFSF10 TSKU UGT8
Column: HEP-74-2998-s001.pdf-27-CLMP

Genes (36): ABCG1 ALPI ANPEP ANXA13 B3GALT5 CCN2 COLEC12 CTSE FAM43A FXYD3 GOLGA7B HSD3B2 KCNF1 KCNG3 KCNJ13 KLF4 LAMC2 LCT LRRC66 LRRC75A NFASC NPPB NRGN PCYT1B PHGR1 PIGR PLAC8 PLAUR PLB1 PRDM16 PTGER4 SEMA3B SHISA9 SLC5A12 TMCC3 TYMP
Column: HEP-74-2998-s001.pdf-28-ABHD17C

Genes (36): AMOTL2 ATF3 BIRC3 C11orf86 CACNA1D CDKN1C CKB COXFA4L3 DNASE1 ERVH48-1 FAM43A FMO5 FXYD3 FZD4 HNF4G IHH IRAK4 IRS2 KLF4 LAMC2 MAF MSX2 NPNT OTUD3 PCYT1B PDE10A PLAC8 PLEKHG5 PRR15L PTAFR PUS7L SEMA5B SPOCK1 SSTR1 TIAM2 TMCC3
Column: HEP-74-2998-s001.pdf-28-CCND2

Genes (37): ABHD17C ADAMTS12 BCOR BMP8B CCND2 CDKN1C COL4A2 COLEC12 CTSE CTSK DNASE1 DUOX2 ENG FMO5 FXYD3 FZD4 GOLGA7B GREM2 GUCY2C HEPH HSD3B2 LAMC2 LGALS2 LYPD1 MALRD1 MYH14 NPNT PDGFA PLAAT4 PLAC8 PTGER4 SLC7A7 SOAT2 SPOCK1 SSTR1 TBX15 XKRX
Column: HEP-74-2998-s001.pdf-28-TIMP2

Genes (36): ADAMTS12 ADGRG7 B4GALNT2 C11orf86 CBLN1 CD244 CD3G CDX2 COXFA4L3 DLGAP3 EFHD1 FAM3B FLT1 GPRC5A HHLA2 ICOSLG ITGA8 MN1 MNX1 MSX2 MYO7B PDE10A PLA2G5 PRODH RIMS4 SLC26A3 SLC5A1 SLC5A11 TBX15 TCN1 THBD TM4SF20 TMPRSS2 VIPR1 WNT11 XKRX
Column: HEP-74-2998-s001.pdf-29-CLIC5

Genes (36): ADAMTS12 ALPI ANPEP BICDL2 CD3G CD55 COL4A2 COLEC12 DUOX2 EDN1 ERV3-1 FAM3B FLT1 GPRC5A GRAMD1B GREM2 ICOSLG KCNC3 KCNG1 KCNG3 LRRC19 MN1 MYO7B NPPB PITX1 PLB1 PRDM16 PRODH S100G SATB2 SHISA9 SLC26A3 SLC5A11 SLC5A12 TMPRSS2 XKRX
Column: HEP-74-2998-s001.pdf-29-THBD

Genes (37): ABCG1 ADGRG7 ANPEP ANXA13 C3orf85 CA4 CBLN1 CDH17 FLT1 GRAMD1B GSDMB HHLA2 IHH ITGA8 KCNG1 KCNJ13 KCNMA1 LRRC19 LRRC75A MAF MELTF MN1 NRN1 PCYT1B PDE10A PHGR1 PHYHIPL PITX1 PLB1 PRDM16 PRODH SLC26A3 SLC30A2 SLC5A11 SLC5A12 SLC5A5 TMPRSS2
Column: HEP-74-2998-s001.pdf-29-GSTA1

Genes (35): ACE2 BTNL3 BTNL8 CA4 CA8 CEACAM6 DMBT1 DPEP1 FABP2 FZD8 GDF7 GJB4 GNRH2 GPA33 GPR35 IRX2 MELTF MUC13 NKX2-5 NRN1 PITX1 PTPRT REG1B RNF186 S100G SLC2A5 SP8 TMEM200C URAD VWC2 WDR72 ZIC1 ZNF439 ZNF469 ZNF528
Column: HEP-74-2998-s001.pdf-30-C6orf222

Genes (37): ABCG1 ALOX5 B3GALT5 BNIP5 BTNL8 CA8 CASP5 CLIC5 DLGAP3 DMBT1 DPEP1 EFHD1 FZD8 GDF7 GNRH2 GPA33 GPR35 ITGA8 JPH3 KCNMA1 MELTF MNX1 MUC13 PLA2G5 PTPRT REG3A SLC2A5 SLC5A1 SLC9A3 TBX15 TM4SF20 TMEM200C URAD VIPR1 WDR72 ZIC1 ZNF469
Column: HEP-74-2998-s001.pdf-30-ACE2

Genes (37): ACE2 ALPI BTNL8 CD244 CD3G CDX2 CLIC5 COXFA4L3 DLGAP3 DPEP1 FABP2 FAM3B FZD8 GNRH2 GPA33 IRX2 KCNG3 LCT MGAM2 MUC13 MYO7B NRGN PIGR PRR15L PTPRT S100G SLC2A5 SLC5A1 SLC9A3 TM4SF20 TMEM200C URAD VIPR2 VWC2 WDR72 ZIC4 ZNF469
Column: HEP-74-2998-s001.pdf-30-PLA2G5

Genes (6): ADGRG5 CHCHD2 HMX1 TBX1 VIPR2 ZIC4
Column: HEP-74-2998-s001.pdf-31-ZNF253

Genes (6): BTNL3 CHCHD2 HMX1 TBX1 VIPR2 ZIC4
Column: HEP-74-2998-s001.pdf-31-ZIC5

Genes (6): CHCHD2 GDF7 HMX1 TBX1 ZIC1 ZNF253
Column: HEP-74-2998-s001.pdf-31-BTNL3

Paper: PMC11497257
